Paper: PMC6387948
Source: Rummagene, which extracts columns of genes from supplementary tables. Genes are given as human symbols even where the study used another organism, and not in the table's order.

Column: fgene-10-00047.nxml--Gene
Caption: likely to have well-differentiated tumors than moderately or poorly differentiated tumors (P = 0.003, **Table 5**)  Detailed information of 9 HRD VUS carriersBRIP1ATMCHEK2BARD1BRCA2BRCA1
Genes (6): CHEK2, ATM, BARD1, BRCA1, BRIP1, BRCA2

Column: Table_1.XLSX-susceptibility_genes-Gene
Caption: pathogenic/likely pathogenic mutations carried in 46 individuals and the enriched pathways are summarized in **Supplementary Table 1**  Click here for additional data file
Genes (72): SERPINB7, C6, COL17A1, SMARCAL1, SLC25A13, MYH2, PDGFRB, PRICKLE1, APOL4, MUTYH, GNA12, ACACA, TAOK2, ASRGL1, LOXHD1, VWA5B2, GLDC, CFTR, ADA, C9, PIEZO2, RPGRIP1, GLB1, CHMP1A, DUOX2, TACR3, AGRN, CYB5R3, PKNOX2, SCN9A, MEGF10, MCPH1, RAG1, HAMP, TP53, CSPP1, PRAMEF10, TYR, MOCS1, LAMA5, TRIOBP, PRAMEF33, WASHC5, ATP13A2, OTOA, GALE, FAM161A, NTRK1, AHI1, PRAMEF7, ZNF605, GNPTAB, CPLANE1, PYGL, CNTFR, MAD1L1, NDRG1, SLC4A11, DSC3, CEP83, CSNK1G1, POC1B, CABP4, ELF2, ABCG5, PRAMEF8, LCT, SLC6A6, CEP152, SPINK1, NLRP12, CYP21A2
